Gene lists read by software from the paper's tables and supplementary files (Rummagene). Names were converted to human gene symbols, whatever the organism studied; row order is not kept.

Genes (5): GAPDH, IGFBP1, MMP9, PRL, PROK2
Column: 12958_2022_Article_947.nxml--Name
Caption: analyzed using GAPDH as the internal reference gene. Primer sequences were listed in Table **1**  Primer sequencesGAPDHPRLIGFBP1PK2PKR1MMP9LUCAT1RAMP2-AS1

Paper: PMC9059424
